Gene lists read by software from the paper's tables and supplementary files (Rummagene). Names were converted to human gene symbols, whatever the organism studied; row order is not kept.

Genes (38): ACTN1, ACTN4, AKR1C1, ALDH1A3, BRAF, CD44, DNM1L, EPHX1, FBP1, FLNA, FLNB, GAPDH, HLA-DPB1, HSP90AB1, HSPA4, ITGB1, KDM4C, MYH14, MYH9, NHERF1, OAS2, OAS3, PFKP, PFN1, PGK1, PODXL, POU5F1, PPP2R2A, PROM1, RDX, RIPK2, SCD, SOX2, SSH3, STAT1, TPI1, VCL, VDAC2
Column: 41392_2021_674_MOESM1_ESM.docx-0-Reverse_transcription_PCR
Caption: the immunohistochemistry study with clinical samples confirmed this point (Fig. 1a and Supplementary Fig. **S1a**)  Supplementary materials

Genes (8): ALDH1A3, CD44, GAPDH, KDM4C, POU5F1, PROM1, SOX2, SPI1
Column: 41392_2021_674_MOESM1_ESM.docx-1-Antigen
Caption: the immunohistochemistry study with clinical samples confirmed this point (Fig. 1a and Supplementary Fig. **S1a**)  Supplementary materials

Paper: PMC8455594
